Source: Rummagene, which extracts columns of genes from supplementary tables. Genes are given as human symbols even where the study used another organism, and not in the table's order.

Genes (8): TNP1, GAPDH, RASSF3, IQCF1, TNP2, ZNF706, TSSK6, RACK1
Column: main.nxml--Genes
Caption: pseudogenes, the top ten transcript (FPKM > 1) codes for protein are provided in **Table 3**  Top ten coding RNA, based on FPKM (>1 FPKM)PRM1HMGB4CCDC181CHMP5TNP2RPS28RPL37TPT1ENSBTAG00000047411ANKRD9

Genes (9): RPS28, CHMP5, HMGB4, ANKRD9, RPL37, TPT1, TNP2, PRM1, CCDC181
Column: main.nxml--Gene_Symbol

Paper: PMC7607363
